Gene lists read by software from the paper's tables and supplementary files (Rummagene). Names were converted to human gene symbols, whatever the organism studied; row order is not kept.

Genes (322): AARS1, AATF, ABHD12, ACTN1, AHNAK2, AKR1A1, ANXA5, AP2A2, AP3B1, ARHGDIA, ATIC, BAG2, BLVRA, BMS1, BOLA2, BRIX1, BUB3, BYSL, C8orf82, CAD, CALR, CAND1, CARS1, CAVIN1, CBFB, CCDC50, CDK1, CFAP46, CHLSN, CHMP1A, CKAP4, CLIC1, CLIC4, COIL, COMTD1, DCAF13, DDB1, DDX10, DDX18, DDX21, DDX27, DDX47, DDX50, DDX52, DHRS2, DHX15, DKC1, DNPEP, DPYSL3, DRG1, DUT, EFHD2, EFNB1, EFTUD2, EIF3A, EIF4A3, EIF6, EMG1, ERP29, EXOSC1, EXOSC10, EXOSC2, EXOSC3, EXOSC4, FARSA, FAS, FBL, FDPS, FDXR, FKBP4, FKBP8, FOXK1, FTSJ3, FXR1, GAR1, GATD1, GFUS, GLO1, GLS, GMPS, GNPNAT1, GOT2, GPD2, GPI, GSTO1, HADHB, HDLBP, HEATR1, HEXIM1, HLA-A, HNRNPC, HNRNPH1, HNRNPUL1, HSPA8, IBA57, IDH1, IMP3, IMP4, IPO7, IRF2BPL, ITGB1, KHDRBS3, KHSRP, KPNA2, KPNB1, LAS1L, LCP1, LEMD2, LIN7A, LMNA, MAGEB2, MAGEC1, MAN1B1, MAP2, MDH1, MDH2, MGMT, MPHOSPH10, MRPS22, MSH2, MSH6, MVB12A, MYO1C, MYOF, NASP, NAT10, NDUFA10, NES, NIFK, NIP7, NOC2L, NOC4L, NOL10, NOL11, NOL6, NOL7, NOLC1, NOP2, NOP56, NOP58, NOPCHAP1, NPC2, NPM3, NUDT16L1, NUFIP1, NUMA1, OAS1, OCIAD2, P4HB, PABPC1, PARK7, PCMT1, PCNA, PDCD11, PDIA4, PDRG1, PDXK, PEF1, PES1, PFDN2, PFDN6, PFN1, PFN2, PGAM1, PGK1, PGLS, PHB1, PHB2, PIH1D1, PLPBP, POLR1C, POLR2E, POLR3A, PPM1G, PPP1R7, PRDX5, PRKDC, PRMT1, PRPF19, PRPF8, PSME1, PSME2, PSME3, PTBP1, PTGES3, PUM3, PWP2, RAB14, RALY, RANGAP1, RBM14, RCL1, RECQL, RNMT, RPAP3, RPF2, RPL10A, RPL12, RPL13, RPL13A, RPL14, RPL15, RPL17, RPL18, RPL18A, RPL19, RPL21, RPL22, RPL24, RPL27, RPL27A, RPL28, RPL3, RPL30, RPL32, RPL34, RPL35, RPL35A, RPL36, RPL37A, RPL38, RPL4, RPL5, RPL6, RPL7, RPL7A, RPL8, RPL9, RPLP1, RPLP2, RPP30, RPS12, RPS13, RPS15A, RPS16, RPS18, RPS2, RPS20, RPS23, RPS24, RPS25, RPS27A, RPS29, RPS3, RPS3A, RPS6, RPS8, RPS9, RRBP1, RRP12, RRP1B, RRP7A, RRP9, RRS1, RSL1D1, RTCB, RUVBL1, RUVBL2, S100A10, SAP18, SEC13, SEC61B, SHQ1, SLC25A10, SMAP1, SNRNP200, SNRPA1, SNRPD1, SNRPD2, SNRPD3, SNRPE, SNU13, SRP9, SRSF3, SSB, STAU1, SUMO1, SUPT16H, TAPBP, TBL3, TEX10, TIA1, TPI1, TSG101, TUBA1A, TUBB, TXNDC17, UBA1, UBE2K, UBXN1, UPP1, URI1, USP28, USP5, UTP11, UTP14A, UTP15, UTP18, UTP20, UTP4, UTP6, UXT, VCL, VDAC2, VDAC3, VPS28, VPS35, VPS37C, WBP2, WDR3, WDR36, WDR43, WDR46, WDR75, YARS1, YBX3, YWHAB, YWHAE, ZC3HAV1L, ZNF618, ZNHIT3, ZNHIT6
Column: supp_jcb.201404160_JCB_201404160_TableS3.xlsx-Feuil1-Unnamed_3
Caption: Supplemental Material

Paper: PMC4242836
